Paper: PMC12470077
Source: Rummagene, which extracts columns of genes from supplementary tables. Genes are given as human symbols even where the study used another organism, and not in the table's order.

Column: genes-16-01079.nxml-Table_4-Gene
Genes (13): ACE HFE COL5A1 VEGFA AGT BDKRB2 FAAH CD36 IL6 COMT PPARA ACTN3 HIF1A

Column: genes-16-01079.nxml-Table_6-Gene
Genes (8): COMT HFE VEGFA IL6 FAAH BDKRB2 COL5A1 AGT
